Source: Rummagene, which extracts columns of genes from supplementary tables. Genes are given as human symbols even where the study used another organism, and not in the table's order.

Genes (27): CDH2, LOX, OMD, PLOD1, VCL, ALCAM, MMP2, ACTB, CTNNB1, IBSP, RUNX2, SPARC, CDH11, EFEMP1, PXN, MFAP5, LOXL2, FZD4, NEXN, ITGA5, GJD3, COL1A1, ALPL, OLFML2A, ENAH, NOTCH1, RHOA
Column: 41598_2024_65731_MOESM1_ESM.pdf-0-Unnamed_0

Genes (30): ITGB1BP1, PDGFC, FGF2, PDGFA, VEGFC, IGF2, ITGA2, TGFB1, SNED1, PDGFRA, EBF1, ITGB5, ITGB1, ITGA10, ENAH, ITGA7, ITGA3, CXCL2, ITGA11, EGFR, PDGFRB, PLEC, ITGAV, TPM1, CNN2, ITGBL1, PLOD1, ACTA2, MEST, TGFB2
Column: 41598_2024_65731_MOESM1_ESM.pdf-1-LOXL3

Genes (30): COL7A1, HNF1A, COL1A2, KRT18, COL4A1, ENG, NFKBIA, THY1, CEBPB, IL16, HDAC9, PTX3, COMP, LDLR, TFRC, COL18A1, BMP1, CD44, STAT1, COL3A1, STAT3, IL7, BMP6, COL5A1, NT5E, COL16A1, COL11A1, SOX9, BMP8A, COL12A1
Column: 41598_2024_65731_MOESM1_ESM.pdf-2-FGF7

Paper: PMC11199573
